Source: Rummagene, which extracts columns of genes from supplementary tables. Genes are given as human symbols even where the study used another organism, and not in the table's order.

Genes (6): MET, EDN1, CSF2, IKBKG, EIF6, TYR
Column: ao4c09799.nxml-Table_1-Targets

Genes (6): MAPK8, PCNA, NR3C2, CDKN1A, CYP3A4, IL1B
Column: ao4c09799.nxml-Table_1-Unnamed_1

Genes (6): CXCL8, CCL2, PTEN, ESR2, TNF, IL6
Column: ao4c09799.nxml-Table_1-Unnamed_2

Genes (6): CCND1, PTGS2, PGR, ESR1, PRKACA, CDK6
Column: ao4c09799.nxml-Table_1-Unnamed_3

Genes (7): ESR1, MAPK8, ESR2, PTEN, TYR, PGR, CYP3A4
Column: ao4c09799.nxml-Table_2-Targets; ao4c09799.nxml-Table_3-Targets

Paper: PMC11780428
